Paper: PMC10983974
Gene lists read by software from the paper's tables and supplementary files (Rummagene). Names were converted to human gene symbols, whatever the organism studied; row order is not kept.

Column: media-1.docx-0-Unnamed_0
Genes (488): UBE2H, RHOC, NINJ1, FCN1, AKR1B1, RPL18A, NACA, RBM3, RHEB, RBM39, CXCL3, CSF1, UBE2D1, PTPN12, GADD45B, UBA52, SRRM1, NLRP3, CD74, TPSAB1, RPLP2, RPSA, PFDN2, SLC41A2, TLNRD1, CALM1, LAPTM4A, CALHM6, ATP5PD, NR4A2, ACTG1, ALDH2, RPS15A, GRB2, APOC1, APLP2, PSME1, CYLD, IFI6, DNAJB1, HLA-DPA1, TDP2, RPL27A, RPL31, UBALD2, FAM107B, HLA-DMB, PHACTR1, S100A6, NOTCH2, MT2A, RPS10, CAPZB, C1QA, PSMA7, AQP9, CTSC, EIF4G2, BST2, JUNB, A2M, SLC25A6, JUND, RPL36A, SQSTM1, FNDC3B, IFIT2, SDCBP, VSIG4, ISG15, MZT2B, EIF3K, MT-CO3, KLF6, HSPB1, RPS13, FOSB, CTSS, RPL37, CCNL1, RPL32, MCL1, LAPTM5, C1QC, CXCL5, PTGS2, S100A9, S100A11, CD52, TSC22D3, AIF1, PRNP, HLA-DRA, FAM241A, RSAD2, RAB7A, PGK1, MFSD2A, RASGRP3, RHOB, MGST1, RPS12, ATOX1, COX7C, FGR, LMNA, MT-ND5, HSPA1A, HLA-DPB1, RPL26, CTSD, CCL2, YWHAG, CHIT1, NUDT4, HLA-C, RPS18, RPL10, SDS, NBPF19, NRIP3, RGS10, TSLP, HIVEP2, RNASE1, EIF3F, SSTR2, MRPS6, RPL14, P4HB, VCAN, RHOF, CD9, FUS, OSBPL8, RPL28, HLA-DQB1, GADD45A, RNF13, SRSF5, UBC, MMP9, CKB, MT-CYB, SPRING1, PALLD, SLAMF7, PTPRC, TSC22D1, ATP5MJ, CMPK2, RPL5, RPL13, NOP53, CST3, CALR, CXCL8, RPS9, RPL8, IL1RN, VAMP8, ACTB, RPL10A, FCGR2A, EIF3J, CFD, F3, FN1, GOLGA7, CSRNP1, MT-CO1, IFITM3, TSPO, RAB20, ELOC, TBCA, PELI1, TXN, PIK3CB, FOLR2, GLUL, TNIP1, SMS, HNRNPAB, CLEC2B, ANXA5, GCLM, APOE, VIM, FTL, RAB18, IRF1, ACTR3, RPS2, GSDME, MARCO, SEC62, CD14, TREM2, RPL18, EEF1B2, CSGALNACT2, RPL12, TM4SF1, SLC7A11, RPS8, CCL18, DRAM1, HCLS1, HSPA6, SDC2, MT-ND2, PLPP3, SELENOP, IER2, FAU, TXNRD1, RPS26, NENF, PTGES, HK2, FGL2, RND3, CXCL1, RPL6, PNPLA8, SLC5A3, CCL3, HAMP, POMP, RABGEF1, POLR2L, TUBA1B, RGS1, GPR183, ATP13A3, AHR, PPIA, YWHAE, RPL23A, RPL4, EID3, PYCARD, CXCL16, SLC25A5, BLOC1S2, C5AR1, DUSP2, CASP1, RPL13A, ARPC1B, HMGN1, VAMP5, RPS21, TUBB, SPP1, RPS16, SPI1, PLTP, MARCKSL1, CEBPD, UQCC5, EIF1B, HMOX1, AMPD3, MMP1, DSE, SETD5, CD59, CDKN1A, CD164, CCL7, TMEM123, RAB10, CYBB, CCL4L2, GNAS, CGGBP1, MMP12, ATP6V0D2, SEC61G, AKR1C2, RPS4X, SAMSN1, PHLDA2, FNIP2, LAIR1, SOD2, SH3BP5, BZW1, RPS19, RPS14, RPL19, HS3ST2, CSTB, ITM2B, ALOX5AP, DYNLL1, RPL7A, CFL1, ID2, SNRPG, S100A8, EVI2B, CTSH, MT1G, EEF1A1, CD82, HLA-DMA, ASAP1, SRP14, DSTN, ABCA1, CYP1B1, PER1, TYMP, COX4I1, PHLDA1, DPYSL3, GSN, NDUFS5, NBN, RPS23, EIF4A3, FCER1G, INSIG1, PSME2, IL2RA, PPIF, MCEMP1, ENO1, PPIB, WTAP, STAB1, ZNF331, ATP2B1, RRAD, TUBA1A, IGSF6, RPS7, PMAIP1, EEF2, RPS3, ST3GAL1, RPL30, DDX60L, MS4A6A, CD163, ITGAV, SPINK1, SLC38A2, COTL1, PTMA, RPL24, ZFP36, ZFP36L2, EEF1D, ARRDC4, SERPINF1, RIT1, RPL27, GNA13, PLD3, MT-CO2, NMB, CSF3, EIF1AX, MT-ND1, EMP1, KLF2, TDRD3, FCGR3A, STX3, SUB1, ATP5PO, BCL2A1, RPL3, RPS24, RACK1, YWHAZ, LDHA, CCL20, HMGA1, GLRX, PEA15, C1QB, RPS11, TPSB2, HLA-DRB1, MT1E, JUN, HMGB2, HNRNPA1, PDE4DIP, HERPUD1, RPL11, BNIP3L, TNFSF14, B2M, LYZ, CYCS, RPLP0, RPL15, PABPC4, RPL9, KLF4, KCNMA1, TNFAIP6, RPS6, LAMTOR5, IFITM2, PLAUR, TGFBI, EGR1, OAZ1, RPS3A, CSF2, HLA-DQA1, GPX1, ASPH, UFM1, CAPN2, LRP12, EIF3H, SGK1, MT-ATP6, INHBA, AKR1C1, ALDOA, ARHGDIB, MMP10, HMGN2, GM2A, UCP2, USP12, SAMD9, SERPINE2, LST1, GPNMB, IRF8, IFI27, PTP4A1, ITGB2, SNX10, ARL4C, SEC61B, RCSD1, ARL8B, TMSB4X, NEDD4L, OTUD1, ATP5F1D, CSF1R, NAA50, DPP4, MT-ND3, RPS27A, AK4, FOS, TM4SF19, ATP5MC2, HNRNPDL, CXCL2, COXFA4L3, RCAN1, GNAI2, DUSP1, IL6, LGALS9, ARPC3, RGS2, RAN, GAPDH, RPS5, BASP1, IL18, AREG, TPT1, RPL29, HLA-E, TPI1, MT-ND4, EIF5B, RPL7, EREG, SERPINB2, KMO, SPAG9

Column: media-1.docx-6-exhaustion_zhang
Genes (48): NDFIP2, CD200, ZBED2, HMOX1, KRT86, RGS2, TBC1D4, LAYN, GEM, DUSP4, CXCL13, ENTPD1, TOX, FKBP1A, TNFRSF18, SNX9, AHI1, MS4A6A, LMCD1, AFAP1L2, GOLIM4, HAVCR2, TNFSF4, SRGAP3, GZMB, PDCD1, ETV1, LAG3, TNS3, TIGIT, PDLIM4, MYO7A, MYO1E, FAM3C, PHLDA1, SNAP47, ACP5, RBPJ, CD82, KIR2DL4, TNFRSF9, CTLA4, PDE7B, RGS1, VCAM1, AKAP5, SIRPG, CD27
